Paper: PMC2794171
Gene lists read by software from the paper's tables and supplementary files (Rummagene). Names were converted to human gene symbols, whatever the organism studied; row order is not kept.

Column: gkp804_nar-01301-m-2009-File007.xls-cluster1-Supplementary_table_1
Caption: [Supplementary Data]
Genes (132): ADARB2, AKAP10, AKR1C4, AMELY, ANKRD1, ANO1, ANPEP, APOBEC3A, APOF, ARHGAP24, ASGR2, ASPHD1, ATPAF2, BBOX1, BCL2L1, BDH1, BDNF, BRME1, BTBD2, BTN3A3, BTNL2, CA3, CDC42BPB, CDKAL1, CDR2L, CEP135, CETP, CFH, CHRM5, CHRNA9, CLDN14, CLEC4E, CNOT9, COL15A1, COLEC11, CRELD1, CRP, CSAD, CSH1, CSN2, CXCL10, CYBC1, DDR2, DDX25, DNAJC24, DSG1, EFNB1, EPN3, EPYC, ERAP2, ERCC6, FAM193A, FBXL8, FHL5, FHOD3, FLT3, GPR31, GPR65, GPR68, GRAP, GREB1, H2AC11, H2BC14, HAND2, HLA-DQB1, HMG20B, IFT140, IGSF1, IKZF3, IL21, IMPG1, IREB2, IRF2, KCNMB3, KRT76, LRRC8E, LY75, MAP3K7CL, MBTD1, MGAT4C, MLLT1, MMP23B, MMP28, MTHFD2L, NEUROD6, NPR2, OR51E2, OTC, PCSK1, PLA2G2E, PLG, POLM, POU2F1, PPIAL4A, PRG4, PRMT8, PSG4, PTPRB, RAB11FIP1, RALGPS2, RASSF8, RFPL1, RIPPLY3, RPE65, SBNO1, SCG3, SCUBE2, SELL, SEMA3D, SERPINB10, SLC10A1, SSTR2, ST7L, STAP2, STEAP4, SYTL2, TAAR2, TAGLN3, TAS2R9, TCIM, TLN1, TMEM208, TNIP3, TRIM22, TUBGCP5, TULP1, UCKL1, UGT2B17, UGT2B4, YOD1, ZDHHC11, ZNF225

Column: gkp804_nar-01301-m-2009-File007.xls-cluster2-Supplementary_table_1
Caption: [Supplementary Data]
Genes (65): ABCB4, AHDC1, APOOL, AQP5, ART4, BCL11B, BMPR1B, BRDT, BSG, C1QB, CAVIN2, CHD1, CORO1A, CXCL14, DCAF16, DDA1, DFFA, DNAAF1, ECM2, ERBB3, FRMPD1, GAB1, GASK1B, GDPD3, GHSR, GPR183, HAND1, HOXD12, IFNA21, IGSF6, IQCE, KCNJ10, KLF1, MINAR1, MTMR12, NES, NEUROG2, NOD2, NPHP1, NR2C2, POLH, PSENEN, RBPJL, RHCG, SDHAF3, SEMA3E, SERPINA6, SEZ6L2, SHMT1, SLC17A5, SLCO1B1, SPAAR, ST8SIA4, STK16, SYT1, THAP9, TRMT2A, TSPAN4, UBASH3A, VCAM1, VCPIP1, VPS8, ZFHX3, ZNF155, ZNF91

Column: gkp804_nar-01301-m-2009-File007.xls-cluster3-Supplementary_table_1
Caption: [Supplementary Data]
Genes (71): ABHD11, ACBD3, ANP32A, ARHGDIG, BCL10, CAP1, CASZ1, CBLL1, CCDC47, CDKN2AIP, CHERP, CSGALNACT2, CYREN, DAZAP1, DNAAF2, DNAJB1, DPP8, DR1, DUSP4, ELOA, FAM8A1, FLT4, HNRNPF, KBTBD2, KCTD5, KIN, KRT10, LRRC41, LTN1, MAFB, MAK16, MAPK1IP1L, MCL1, MIDEAS, MIEF1, MINDY3, MOAP1, MORC3, MRM2, MUL1, MYBPH, MYC, NABP2, NIP7, PEX2, PJA1, POLI, POU5F1, PRKAB1, PTER, RAP2C, RBM3, RNF25, RRS1, SEC24A, SETD6, SMAD7, STIP1, SUPT20H, TFB2M, THG1L, TMF1, TRA2B, TUBA3C, UTP3, XPO4, YRDC, YWHAB, ZNF12, ZNF430, ZXDB

Column: gkp804_nar-01301-m-2009-File007.xls-cluster4-Supplementary_table_1
Caption: [Supplementary Data]
Genes (79): ACLY, ACOX1, ADIPOR2, AKIRIN1, ALDH18A1, ANKRD36B, ARPC1A, ATP6V1A, ATP6V1B2, BAZ1B, C12orf43, CAPRIN1, CCNT1, CCT2, CDT1, CSNK2B, CST4, CUL1, CYP51A1, DHX9, DNAJC17, DPM2, EEF1G, EIF2S3, ERI3, ETS2, FHL1, GDE1, GET3, GLUL, GPX4, HARS1, HLA-C, INSIG1, KIF22, KRT18, KRT19, LCP1, MAP1S, MAP3K7, MCM4, MED6, MPHOSPH8, MRPS7, MYG1, NCBP1, PCBP2, PCYOX1, PGK1, PI4KA, POGK, POLE3, POLR2E, PPIB, PPP2R3B, PSAT1, PUF60, PWP2, RABGGTA, RACK1, RPS6KB1, RUVBL2, SUV39H2, TIMM23, TKT, TM9SF1, TMED2, TMEM134, TMEM147, TMEM230, TPM4, TUBB4B, TYK2, VCP, YBX1, ZDHHC4, ZFYVE21, ZNF7, ZNF711

Column: gkp804_nar-01301-m-2009-File007.xls-cluster5-Supplementary_table_1
Caption: [Supplementary Data]
Genes (132): ABCF1, ACTB, ACTN4, AKT1, ALDOA, AMH, AP2M1, ARF1, ARHGDIA, ARHGEF5, ATG101, AURKB, BAG6, BAP1, BCAP31, BCAT2, C10orf88, CAMK1, CAPNS1, CD14, CD81, CDC37, CINP, CLN8, COG7, COPE, CSTF2, CYC1, CYP4F8, DAXX, DDOST, DDX41, DDX56, DEAF1, EEF2, EGR2, EIF3C, EIF3G, EIF4G1, ELOVL1, ENO1, ERGIC3, FUS, FXYD5, G6PD, GAPDH, GPI, GTF3C5, H1-10, HNF1A, HNRNPAB, HPR, HSP90AB1, IER2, IFRD2, IMP3, ISYNA1, KCNB1, KEAP1, LAG3, LCMT2, LGALS3BP, M6PR, MAD2L1BP, MAGED2, MAPKAP1, MCM5, MCM7, MLF2, MRPS2, NCAPD2, NELFCD, NONO, NSUN5, NT5DC2, OAZ1, P4HB, PCBP1, PFN1, PGD, PKM, PLD3, PLK1, PMPCA, POLR2J, PPP1CA, PPP1R11, PPP1R26, PPP2R1A, PRCC, PRDX2, PRMT1, PRPF8, PSMC3, QTRT1, RBBP5, RFC2, RPL18A, RPL29, RPL8, RPS2, RPS5, RTL8A, RXRA, S100B, SCRT1, SDF4, SEC61A1, SLC25A1, SMR3A, SNRPB, SRM, SRPRA, TAGLN2, TMEM115, TPX2, TRAT1, TRIB3, TRMT112, TTC31, TUBB, TUFM, UBE2G2, UBE2M, UBE2Q1, UBE2S, UBTF, UROS, USP11, XRCC3, YIPF5, ZYX

Column: gkp804_nar-01301-m-2009-File007.xls-cluster6-Supplementary_table_1
Caption: [Supplementary Data]
Genes (86): ABCG5, ANTXR1, APOL5, ARSL, ASIC4, ATP11B, ATP8A1, BLNK, BMI1, BMP4, C1orf56, C5AR1, CACNA1E, CACNA1H, CER1, CLCNKB, COL9A1, CXCL3, CXCR5, DDX51, DIPK2A, DIXDC1, DLX5, DRP2, E2F8, EHMT1, FBP1, FHIP2B, FHOD1, FPGT, FZD9, GIN1, GP6, GRPR, H3-4, HAUS2, HMGB2, HS3ST3A1, IL7R, IMPACT, KCNC4, KCND2, KCTD9, KHDRBS2, KLK12, LACTB2, LLGL2, MBNL3, MID1IP1, MRPS31, MSANTD2, MTCL1, MYH13, NEK11, NUCKS1, PAK1IP1, PCDHGA1, PKMYT1, PPL, PRDM11, RAMP3, RFX1, RUNX1T1, SCLY, SCNN1D, SEMG2, SFTPA2, SHH, SHQ1, SLC12A8, SLC25A30, SORCS3, SP1, SPRY4, SPTBN5, SSUH2, SYNC, TEDC2, TMEM131, TTF2, TTK, VILL, VN1R1, ZBTB35, ZBTB40, ZNF132

Column: gkp804_nar-01301-m-2009-File007.xls-cluster7-Supplementary_table_1
Caption: [Supplementary Data]
Genes (102): ADAMTS12, AGPAT2, ALPK3, ANKRD55, APLP1, ATP6V0A4, ATP6V1B1, ATP8B1, B3GALT1, BCKDK, BCORL1, BFAR, BMAL2, C1RL, C9, CA5A, CBX4, CCDC186, CCL8, CENPB, CFAP46, CFHR5, CSHL1, CTSK, CXCL11, DCSTAMP, DDO, DMRT1, DNAI1, EDC4, EFNA2, EGR1, EMILIN1, EMP3, EXOSC4, FXN, GDAP1, GHRH, GMDS, GPAA1, GPC5, GPR22, HAPLN2, HOXB9, HSPB1, ID1, IL12RB2, IL2, ISG20L2, JDP2, KL, KLHL18, LRRN3, MAP3K11, MCPH1, MED15, MOGS, MXD1, NAGLU, NCAM2, NCS1, NRAP, NT5C, OPA3, PDAP1, PHKG1, PLXNB3, PPP1R15A, PRG3, PRKX, PRPH2, PSMB10, QTGAL, RAPGEF2, RFPL2, RMC1, ROS1, RUNDC3B, SEC22B, SH3TC2, SIRT7, SLC38A3, SMG1, SPICE1, SPP2, SPTBN2, ST3GAL6, TAF12, TBC1D22B, TEAD3, TLR8, TMBIM4, TPBG, TYRP1, UTF1, YKT6, ZNF257, ZNF44, ZNF471, ZNF557, ZNF665, ZNF675

Column: gkp804_nar-01301-m-2009-File007.xls-cluster8-Supplementary_table_1
Caption: [Supplementary Data]
Genes (113): AARS1, AHSA1, ALDH1L1, ANKRD40, AP2S1, APEX1, ATP6V0B, ATP6V0C, BUD31, CCT7, CEBPA, CIAO2B, CIB1, CKB, CLPP, COMMD4, COMT, CST3, CXCR2, DBR1, DHX30, DNAJB14, DPM3, DTYMK, ECH1, EIF3B, EIF6, ELP5, EPHX1, ETNK2, EXOC3, FAH, FOS, FOXM1, GK3, GNMT, GPN2, GPX1, GUK1, H1-0, HMCES, IP6K2, IPO4, ITPKB, JOSD1, KLF11, KRT8, LAMTOR2, LIG1, LSM7, MAD1L1, MAGED1, MED22, MIF, MIPEP, MNS1, MRPL12, MRPL23, MYDGF, MZT2A, NAP1L4, NDUFA13, NDUFS8, NDUFV1, NME3, NMUR1, OBSL1, PFAS, PFKP, PMM2, POLA2, PPAN, PRKCD, PRPF31, PSMD3, PTRH2, RAB5B, RABAC1, RALY, RCOR1, RNPEP, RPL18, RPS14, S100A11, SAMSN1, SAP30BP, SCAND1, SERPINB6, SIVA1, SLC25A11, SLC35B1, SPINT2, TACO1, TAF1A, TBC1D31, TIMM13, TIMP1, TRAPPC2L, TRAPPC4, TRHDE, TRIM28, TTBK2, UBA6, UBXN8, UQCR11, UQCRC1, USP36, VGLL4, WDR45, WNT5B, YIPF3, ZNF593, ZNHIT1
